Paper: PMC12623146
Gene lists read by software from the paper's tables and supplementary files (Rummagene). Names were converted to human gene symbols, whatever the organism studied; row order is not kept.

Column: CNS-31-e70651-s001.pdf-2-Gene_name
Genes (6): DRD1, DRD2, DRD3, DRD4, DRD5, SNCA
